Paper: PMC12103316
Gene lists read by software from the paper's tables and supplementary files (Rummagene). Names were converted to human gene symbols, whatever the organism studied; row order is not kept.

Column: 10875_2025_1886_MOESM1_ESM.docx-0-Marker
Genes (12): B3GAT1 CD14 CD19 CD2 CD4 KIR2DL1 KIR2DL2 KIR3DL1 KLRC1 KLRD1 KLRK1 NCAM1

Column: 10875_2025_1886_MOESM1_ESM.docx-1-Marker
Genes (14): C5AR1 CCR2 CCR3 CD14 CD163 CD19 CLEC4C CX3CR1 CXCR2 FCAR IL3RA NCAM1 SECISBP2L THBD
